Paper: PMC7480080
Gene lists read by software from the paper's tables and supplementary files (Rummagene). Names were converted to human gene symbols, whatever the organism studied; row order is not kept.

Column: JASMAN-000146-004020_1.nxml--Receptor
Caption: of extracellular matrix molecules, generated by proteolysis or synthesized de novo by stimulated macrophages. **I**  DAMP recognition by innate immune receptorsToll-like ReceptorsTLR1TLR2RAGETLR3TLR4TLR6TLR7TLR8TLR9NOD-like receptorsNLRP3RIG-1-like receptorsRIG-1MDA5AIM2-like ReceptorsAIM2MNDAPYHIN1dsDNA fragmentsIFI16C-type Lectin ReceptorsMincleAdditional DAMP receptorsPOLIIIcGASDAIP2XR7
Genes (14): AIM2 IFI16 IFIH1 MNDA NLRP3 TLR1 TLR2 TLR3 TLR4 TLR6 TLR7 TLR8 TLR9 ZBP1
